Source: Rummagene, which extracts columns of genes from supplementary tables. Genes are given as human symbols even where the study used another organism, and not in the table's order.

Genes (8): MMP1, ROBO4, IL24, ID1, LOX, IGF2, SERPINE1, LTBP1
Column: cells-13-00807.nxml-Table_1-Gene_Symbol

Paper: PMC11119837
